Paper: PMC11568029
Source: Rummagene, which extracts columns of genes from supplementary tables. Genes are given as human symbols even where the study used another organism, and not in the table's order.

Column: 401_2024_Article_2820.nxml-Table_2-Target
Genes (12): FURIN POU5F1 TREM2 DNMT3B S100A4 NANOG IL1B CTSB IL10 SOX2 VIM ITM2B

Column: 401_2024_2820_MOESM2_ESM.xlsx-Sheet4-Unnamed_2
Genes (130): SRSF5 IFNGR1 S100A9 YBX1 OTULINL S100A11 PILRA OLFML3 HLA-DPA1 HLA-DMB CX3CR1 TMBIM6 RNF130 CD86 BHLHE41 RPL8 TMSB10 CXCL12 GPR34 CYCS SEC61B HSP90AA1 RPS18 RPLP2 HYOU1 CTSB RNASET2 HTRA1 B2M C1QC CD99 CFL1 PPIB LIPA VSIR NPC2 FOLR2 TYROBP TREM2 C1QA FTH1 ITM2B NME1 ATP6V0B PSME2 S100A8 HSPE1 PNISR LAPTM4A CDK2AP2 IFITM3 HSP90B1 LTC4S HAMP TBXAS1 CD74 TUBA1B HLA-DMA CTSS PLD4 PRELID1 TMSB4X PTMA RPS12 ZFP36L2 LY86 HSP90AB1 A2M PFN1 GRN CRELD2 MANF LGALS1 SDF2L1 N4BP2L2 FTL TYMP FCGRT C3AR1 P2RY13 FCGR3A TMEM59 SERF2 RGS10 RNASE6 CALR BCL2A1 PSAP YPEL3 ADAM28 DBI CYTL1 ACTB SORL1 HLA-A LPAR6 HSPA5 DHRS7 HLA-C RSRP1 C1QB RPLP0 HLA-B ALOX5AP MPC2 CFD SARAF LAMP1 HLA-DRA CPVL LAPTM5 MIF LILRB4 BIN1 ASAH1 ARL6IP5 PPT1 CYBA IL1B CSF1R P2RY12 CXCL16 CST3 HLA-DRB1 APMAP SELPLG PDIA4 HLA-DPB1 GLIPR1 ATP5F1E

Column: 401_2024_2820_MOESM3_ESM.docx-0-FTL
Genes (97): RPL7A PSAP CD81 ANXA2 CAPG RPS16 RPS24 ATP5F1E DLK1 TPT1 TUBA1B GRN CST3 ATP6AP2 B2M RPL26 SPARC FCER1G EEF2 RPS29 RPLP1 RPL23 ITM2B LGALS1 RPS15A RPL31 GAPDH SAT1 RPS8 RPL35A RPL27 CTSD NPC2 MYL6 RPL11 FUCA1 RPL8 COL1A1 TMSB4X SDCBP RPS14 CFL1 RPS27 CSTB LGMN RPS28 CTSZ LIPA ASAH1 SPP1 RPS2 S100A11 RPL30 C1QA RPS18 CTSB LAPTM5 ACTB TMSB10 RPL35 CD68 ATP6V0C RPL38 RPL3 ARHGDIB PFN1 RPLP0 GPNMB RPS11 CTSH EEF1A1 FAU OAZ1 RPL37A RPS6 C1QC FTH1 GNAS ACTG1 TYROBP RPL19 COL3A1 SELENOP CD14 RPS4X CD63 IFI30 RPS20 VIM RPS12 RPLP2 F13A1 RACK1 SOD2 GPX1 C1QB COL1A2
